Paper: PMC12603266
Gene lists read by software from the paper's tables and supplementary files (Rummagene). Names were converted to human gene symbols, whatever the organism studied; row order is not kept.

Column: 41419_2025_8058_MOESM11_ESM.xls-DE_lncRNA-partnerRNA_gene
Genes (304): ACO1, ACSM6, ADAMTSL1, ADD3, ADGRG5, ADGRV1, AHR, AKR1E2, ALX1, ANXA8, APP, ARHGAP28, ARHGEF28, ARRDC3, ASAH1, ASAP2, ASB4, ATP5MC1, ATP5PO, AZIN1, BAIAP2L1, BCL2, BCL9, BMP2, BMP2K, BMP4, BRPF3, C12orf75, C1QTNF1, C4BPA, CA3, CADPS2, CAMTA2, CAND1, CASP3, CAV1, CBLN1, CBR3, CCDC191, CCL4, CCT5, CDC25B, CFAP74, CLDN10, CLEC18C, COL26A1, COL28A1, CPVL, CROCC, CTAG2, CTDSP2, CTSC, CTTNBP2NL, CUL2, CXCL13, CYP2B6, DACT1, DARS1, DHRS9, DIO3, DIP2A, DLGAP1, DLX6, DNAJC19, DOT1L, DR1, EDNRB, EDRF1, EIF4B, ELFN1, ENPP1, ENTREP2, EPB41L5, EPM2AIP1, EPN2, ERCC6L2, ESAM, EZHIP, FAM78B, FBXL22, FBXO25, FBXO33, FBXW11, FEV, FGF3, FOXA2, FOXD4L6, FRMD4A, FRS2, GDF10, GGTLC2, GLRA2, GLYATL1, GLYATL1B, HELLS, HHIPL2, HOXA4, HOXC4, HOXD3, HPGD, HSD17B12, HTRA3, ID2, IFITM3, IGSF5, IKZF3, IL15RA, IL9R, INTS6, IPO11, IQUB, IRX3, ITGB8, ITPR1, JAG1, JUN, KCNJ18, KCNMB2, KCTD1, KLF12, KTN1, LCMT1, LGALSL, LINC02210-CRHR1, LIX1L, LOC105378947, LOC107987004, LOC112267992, LOXL1, LRRC75A, LRRK2, LYRM4, MAGI2, MAP3K9, MAT1A, MATN1, MCM3AP, MDFIC2, MED25, MELTF, MIS18A, MKLN1, MMP25, MORC2, MRPL23, MTUS1, MUC20, MVB12A, MYO1D, MYO3B, NAA11, NBPF15, NDFIP2, NECAB1, NECAP2, NEK8, NFE2L3, NMNAT3, NOCT, NPIPB12, NPSR1, NR2F1, NT5C1B, OAS1, ODF1, OGFRL1, OLFM3, OSER1, PAFAH1B1, PANK1, PARD3, PARD6G, PATL1, PCBP1, PCDHGB7, PDC, PDHX, PDPK1, PDX1, PDZK1IP1, PIWIL4, PLEK, PLPP2, PMEPA1, PNPLA1, POU5F1, POU5F1B, PPIAL4E, PPP1R2C, PPP1R3B, PPP2R1A, PRDM7, PRL, PROX1, PRPF18, PSMG1, PUS1, PXMP4, RAB3C, RALGAPB, RASSF8, RBMS1, RCAN2, RELA, RGR, RIPK2, RNASET2, RNF145, RNF32, RORA, RPL10L, RTL1, RUNX1, SATB2, SCCPDH, SCYL1, SEMA4F, SETD1B, SGK1, SH3BP4, SHC3, SLC22A2, SLC35A5, SLC39A11, SLC3A2, SLCO4A1, SLITRK5, SMIM21, SMOC2, SMUG1, SNAP25, SNCA, SNTG2, SNURF, SOD2, SOX9, SP100, SPRY1, SPRY3, SRSF3, SSTR1, ST3GAL5, ST6GAL2, SUPT4H1, SV2C, SYT13, TACSTD2, TBC1D16, TBC1D22A, TBX2, TET2, THEMIS, THOC5, THY1, TINAGL1, TLR10, TM2D3, TMEFF2, TMEM147, TMEM14B, TMEM161B, TMEM165, TMEM176B, TMEM248, TMEM44, TMEM65, TMEM68, TMPRSS2, TNFAIP3, TNS4, TOMM7, TOP3B, TPRG1, TRIL, TRIM39, TRNAU1AP, TTC7B, TTN, UBE2L5, UBE4A, UCHL3, UNC93A, USP17L2, USP3, USP54, VAMP7, VEPH1, WARS2, WDR11, WDR47, WDR81, WIPF1, ZBTB37, ZNF155, ZNF280B, ZNF311, ZNF385B, ZNF446, ZNF503, ZNF626, ZNF644, ZNF648, ZNF836, ZNF846
